Paper: PMC5173038
Source: Rummagene, which extracts columns of genes from supplementary tables. Genes are given as human symbols even where the study used another organism, and not in the table's order.

Column: oncotarget-07-41005.nxml--t
Caption: a group implicated in relaying mitogenic signals along RTK cascades (EGFR, PDGF, PDGFRA, PTEN, NF**1**)  Biased mRNA profiling of Emx2 gain-of-function GBM cultures3dEGFRPDGFPDGFRAPTENNF1MYCMYCNRB1CDKN2ACDKN2BCDK4CDK6CCND2SOX2HES1GLI1TRP53MDM2VEGF
Genes (18): RB1, CDKN2B, CDK4, SOX2, MYC, TP53, MDM2, CDK6, VEGFA, EGFR, GLI1, HES1, PTEN, PDGFRA, MYCN, CCND2, NF1, CDKN2A
